Paper: PMC13792274
Source: Rummagene, which extracts columns of genes from supplementary tables. Genes are given as human symbols even where the study used another organism, and not in the table's order.

Column: mmc8.xlsx-All_RTT_Diff_Expression-Gene_Name
Genes (1098): MKLN1, CTSH, BET1, THAP2, PTGR2, SPAG5, PPTC7, FGF2, C2CD2, CPEB3, ZNF761, RIPPLY2, RC3H1, TSHZ1, ZNF543, ABHD13, HMOX1, SMNDC1, ZNF471, SMARCAD1, YPEL2, LACTB, GAN, ACTRT3, ZNF181, STAG2, TRIM4, HIBCH, RSRC2, SAMTOR, RPA1, ATP2C1, SHMT1, MTHFD2, RMND5A, ZCCHC4, TFAM, HELZ, PLOD3, CDHR1, RASSF8, LANCL3, ANKRD10, KDM5B, TMEM67, METTL4, IKZF2, UPP1, CNOT2, CHAC1, CEP120, TMEM79, HGF, LMLN, TAF7, METTL21A, ZDHHC18, MATCAP2, LEPROTL1, MAGEL2, IFT56, CCNT2, PCDH9, LARP4, KRIT1, CLSTN2, EDIL3, ARSK, DRD1, SLC4A7, C18orf32, ELP4, ERRFI1, HTR1D, MKNK2, KLHL6, ST3GAL6, TMPO, MPLKIP, SPOPL, TXNL4B, TSEN15, HNRNPA2B1, PARP8, PRRC1, MCU, ZNF550, GFRA1, ZNF28, MACO1, SYT2, G2E3, ZNF611, EPB41, NOB1, PBX3, SYNPO2, INHBA, KLHL21, RNF149, AFF4, RPS6KB1, HSPB8, MMP16, CCSAP, CHRM2, CDKN2AIP, ADNP, SOD2, REL, GRM8, RNF19A, SUV39H2, ZBTB5, PARD6B, ZNF706, MATR3, EIF2AK3, ZBTB34, FKBP14, NFKB2, PROSER1, PGD, TNC, ANO5, GMCL1, KRABD4, CDK13, TASOR, BROX, SREK1, MAP3K21, MTMR11, PDIK1L, OMA1, ZSCAN26, POPDC3, DNAJB4, ANKRD49, KLHL15, PELI2, PLSCR4, ARGLU1, CCDC82, CYB5R4, PM20D2, JAK2, PDZRN4, PGM3, HNRNPA3, ZNF273, XPOT, PPP1R15B, PIK3CA, SLC26A11, SUPT20H, PRKAB2, DAAM1, IL6ST, CEP78, PDS5B, UBXN7, ACKR1, CRYAB, SLCO3A1, NUFIP2, CDH13, ZFC3H1, UNC5C, ARHGAP36, CCSER1, PPID, SCN1A, IFNAR1, PGBD1, KDM7A, PTPRO, SLC46A3, CALN1, SCIN, NUP58, TRAPPC5, HSPA1A, PTPN2, UHRF2, KCNN3, RAB39A, TMEM39A, ZNF800, TCTN1, TXLNG, HOOK1, GPBP1, PDS5A, H4C16, LUZP1, TMEM233, TCP1, RIOK2, ABL2, ZNF772, MITD1, PHF6, TTC21B, ARK2N, SNAP23, HERC3, LIX1, VAMP1, PPM1K, LYSMD3, MAP3K2, DCP1A, CHIC2, SERPINE1, IKZF5, HSPA1B, DYM, ZNF280D, DNAJA4, KHDRBS3, ATG12, PPL, ZNF808, LRRTM2, ARHGEF28, FASTKD1, ST6GALNAC3, WSCD2, GALNT16, SETDB2, DIPK2A, LRRC2, TENM1, AGO3, IL17RB, PRMT3, RMI1, CCDC6, ADRA1B, PLCXD3, TIFA, ELOVL6, OSBPL3, MLLT3, PGAP1, CDHR3, ZNF83, KCNK10, PRP4K, RBAK, RSBN1, KCTD6, TRPM7, SNTG1, ESYT3, XKR6, CD55, PPP1R3D, PRKG1, MRPS6, ALS2CL, CASP2, GPR180, AP3M1, BEND4, ZNF638, NUDT9, ESRRG, GHR, MINPP1, NUDT6, ZBTB6, RGS2, AFF1, SPTY2D1, DPY19L2, CCNA2, BMS1, CHI3L1, INSYN2B, SLC33A1, GCNA, RANBP2, PPP1CC, ZBTB25, NKRF, RNF217, CREBRF, ASB2, MARS2, ZNF30, NQO1, ADCY10, WWC2, RPS27L, KANSL1, NEFH, RALGPS2, ZNF430, GTF3C3, C2orf42, LRP12, HDAC2, IRAK1BP1, EPRS1, ARL5B, TCEANC, IER5, ABCD4, CFAP54, ZDHHC13, MFAP3, MOB4, LMAN2L, ZNF654, SCN1B, DNAJC9, CDKN1B, CACYBP, MS4A6A, ADGRL2, ZNF597, SPINDOC, SPATA6L, LCMT2, AQP1, HSPB1, PTPRT, NCBP1, TEAD1, CABYR, FCGBP, BTG1, HSP90AA1, TRA2A, CCN1, GLIS3, NCOA2, RICTOR, ID3, TRAF2, ARSJ, ZMYM6, SYCP2, RIMOC1, GPR19, HSPE1, ZNF507, GTF2IRD1, PIM1, LAMB3, PLAG1, ST8SIA1, SGCE, GK, CRYZ, SV2C, SEMA3D, ZNF207, PDIA6, RHBDL3, DGKG, P4HA1, ROS1, APAF1, MIPOL1, IFT46, HTATIP2, BAG2, MTRF1, MAGI2, JMY, SPART, SERPINA1, ZNF227, MTHFD2L, TSC22D3, OSER1, ARID5B, UBR1, FKBP4, IQUB, DACH1, PLEKHA8, ALKBH1, ASNSD1, ZNF766, XPO4, PNRC1, CEBPZ, ZNF138, OGT, LRP11, RFXAP, NAB1, GABRE, GOPC, SOS1, SLC5A3, EFNA5, ZKSCAN8, PTPRK, PMS1, RBM14, PASK, WIPF3, IGFL4, ZFPM2, THAP9, ANKRD37, ZNF540, L2HGDH, FIGN, EED, PCDHA10, SLC39A14, P4HA2, MOB2, ANOS1, SERPINH1, DNAJB2, PCSK1, PLOD1, NFIL3, SAV1, PXYLP1, ZBTB11, PAXBP1, RBM48, CCDC62, MTERF1, BACE2, FLRT2, PLAGL2, CEPT1, CD83, PRR3, CEBPG, ZSCAN12, CARTPT, ZFP14, PPP4R2, SORCS1, IGDCC4, PUS10, TENT4B, FAM227A, AHR, MYNN, RPS6KA5, AHI1, USP42, NOP58, SERP1, CCDC117, ZBTB26, PRLR, PRCP, ZNF281, PAPOLG, GXYLT1, PUS7L, CRY1, BMPER, PKNOX1, HERC4, CCP110, JDP2, ACSL1, ALDH1L2, CENPC, MRPL22, JHY, TENT5A, SEMA3A, EFCAB7, ZBTB1, TMEM255A, XPNPEP3, N4BP2, TMTC3, GBP2, HHAT, NAA16, ZBTB40, RSKR, CP, TMEM47, ASAP3, CCDC18, RBPJ, FBXO33, RAB21, CCDC152, HSPA4, ADAM32, GOLPH3L, TRAF6, SMAD5, SHQ1, HEBP2, HSPA6, SLC19A2, OSBPL6, HSPD1, IRAK2, UPP2, GPC6, RAI2, HRH1, NUDCD1, TDRD9, BAG3, ZNF121, MTPAP, EPC1, ZNF493, KLF12, BMAL1, TOX, INPP4B, PCMTD1, DNAJB6, KIAA1586, AHCYL1, SLC14A1, OFD1, GCLM, CCDC181, CEP57, ZNF852, MRAP2, PHTF2, LHFPL6, ZNF780A, NOL8, THUMPD2, ZFAND4, HAUS3, CKAP2, EPM2AIP1, ZDHHC21, MALT1, PLXDC2, ANKRD29, CWF19L1, MYH7, CD59, NOL11, PRPF40A, SCN3A, MTERF2, HMGB2, GEM, HNRNPU, BEND7, RORA, NR3C2, TYW3, ZNF473, NPAS4, SERTAD2, CCT2, ANAPC16, PDYN, FXR1, AMPH, PLEKHA1, STAT4, GAS2, USP37, TCEA1, KLRD1, ZNF260, RIT2, SLC25A42, USP47, ZNF518A, UBN2, BBS10, AP4E1, METTL14, ZNF483, TSHZ2, SMAD9, ZNF804A, PDSS2, TTC39C, MAP3K20, ISLR, LRRC58, GPRIN3, OVCH1, SLC4A8, SIAH2, HSP90B1, GRIP1, BMI1, KDM5A, CARS1, ZNF791, HSD17B7, ZNF302, UBE2D3, VWC2L, FLRT3, RFLNB, CCT4, SLC35A3, PLCXD2, DONSON, CCPG1, ZBED5, CCDC186, GABPB1, SMC5, ADAD2, STAMBPL1, SRSF10, MGAT4C, GPN1, WDSUB1, TARS1, ADAM20, PTGR3, VAV3, PTPN14, DAB1, RBMS1, POT1, JAM3, ZXDB, PPP4R3B, CCNG1, LSMEM1, KCNG3, CLDN12, MXD1, TRIM52, ZNF780B, OTUD1, SERAC1, YAF2, MACROD1, ZRANB2, RBM12B, IFRD1, DNA2, PMEPA1, PCID2, ZBTB41, RPE, ZFP82, CFAP69, MAGI3, INTS6, BCL10, DPY19L1, KCNS1, HELLS, CPEB1, MAP3K4, HSPA8, FGD4, ZCCHC10, SACM1L, ST7, ADAM10, SLX4IP, ZC3H12C, STYX, B3GAT2, ZNF614, BANP, WNT3, RBM7, MED17, PAPOLA, ZNF519, ZNF264, SP4, ZCCHC8, CEP44, HSPA5, SEL1L3, TMEM131L, RCL1, CNOT6L, ADAMTS16, IGFBP5, TVP23B, RAE1, COL22A1, AEBP1, DISP1, CDH7, TRIM13, KANTR, SLC16A10, CEP97, TUBE1, GLRX, ZNF891, FANCL, BBIP1, CCDC126, TBC1D15, ITGB3BP, AP5M1, SAMD5, CFAP418, RFX7, HNRNPLL, CWF19L2, BCAR3, ONECUT2, CALCOCO2, MRPL50, RRP15, RAP1A, STAC2, BCL2L11, HSF2, FGFR1OP2, ELAVL2, CBLB, ING1, CPSF6, GALM, TIAM2, STX8, JADE1, GSTO2, AAK1, TBC1D8, TDRD6, ST13, CYP39A1, ENPP5, FZD7, PPARGC1A, TLE4, CSF1, USPL1, CA8, AP4B1, ADNP2, TRIM26, RXFP1, FSIP2, TRMT13, PI15, KHDC4, SSTR2, AQP4, TMEM35A, IRS1, NUP205, SORCS3, ZFAND1, STARD13, C9orf72, ZNF24, BCL6, ITGB4, HS3ST5, ATP11B, PDE4DIP, INTS8, KLHL1, FAM13A, ZBTB21, MREG, TIMP1, GPRASP3, CHPT1, ANTXR2, ZNF460, CD44, PNRC2, ZBTB8B, ZSCAN31, INSYN2A, MBNL2, SMAD1, FAM117B, BCO2, GFPT2, ZNF607, FILIP1L, SERTAD1, ZNF567, CEP95, CCDC59, SLF1, TNPO3, SYT14, G3BP1, HNRNPH3, TBC1D32, ATP7B, AMMECR1, ZNF280B, DENND1B, LRP2BP, CHORDC1, GORAB, TTC39B, DDIT4L, RCC1, EXOSC3, STEAP2, FOXJ1, DNAJB1, PIAS2, NDUFAF7, CDH12, NAA50, SCAND3, DYRK3, ACO1, ARL4A, PCBD1, TTR, DNAJA1, TMEM267, SH3YL1, FAM43A, SLCO4A1, ZNF518B, PIGP, SGSM1, THAP3, POLR3G, SEMA3C, ZNF770, JMJD6, STK38L, ZCCHC2, AEBP2, CBFB, ZNF382, FNDC3B, LONRF3, KCNE4, FNIP1, ENPP4, CPOX, RIOK3, MAOB, MBNL1, MRPS30, KCTD9, MCL1, KANSL1L, DEPTOR, STXBP4, CLIP4, LRRC34, XBP1, TGFBI, USP28, PDK4, SNAPC3, OTULIN, UBXN2A, DNALI1, TRIB3, SLC25A36, THAP5, KCTD8, KPNA5, GFAP, CCT6A, ELOVL5, CHI3L2, UBR2, SLC3A2, TNKS, PEG10, HSPH1, ZNF189, SESN2, CSRP2, TSLIG2, EIF1AD, ZNF12, STIP1, PEX12, MIER3, FAM135B, CEP152, ZNF37A, LCOR, RARB, SOAT1, C3orf38, ZNF404, THEMIS, RAPGEF6, DCP2, TBC1D1, ATF1, RSBN1L, AFTPH, HSPA4L, SLC16A7, HS3ST2, CA13, PHC3, POGLUT1, SIX4, MOXD1, RNF138, IRF2BP2, EPHA7, LRIG2, ZFP37, TCEAL9, GKAP1, CCT3, DCAF1, PRPF39, LRRC1, MEST, YOD1, CLK1, AHSA1, MED20, CNOT8, STK17B, ZBED8, CEP43, ERI1, LMAN1, BBX, TMTC1, KATNBL1, EYA4, XPO1, ZBTB38, SLC35F5, AQP3, RAB8B, RYBP, ATPSCKMT, ETNK1, SRGAP1, ZNF516, QPCT, ABHD3, ABITRAM, SMG1, PTGES3, SLC38A2, BTN2A2, OTUD4, THAP1, TGFB2, FNDC3A, DPH3, ZNF451, TMED5, FKBP5, ZNF234, HTR1E, HSPBAP1, ECM1, CAPN7, ATF4, ERP44, LRIF1, ZNF701, FOCAD, RYK, TARDBP, TRIM71, GOLGA7B, TGIF1, SNTB2, LRRIQ1, TLCD4, PPM1D, PALS1, SUGT1, ZNF571, PHIP, DNTTIP2, ALOXE3, HIKESHI, TMEM50B, COL21A1, FRMD5, BTG3, AHCTF1, SPP1, TRA2B, PRELID2, INO80D, ITGB8, PUS3, CCDC3, MGAT4A, HSPA9, PCDHGA2, TMF1, B3GALT1, APLNR, TEX15, BMPR1A, ZBTB7C, PLOD2, C5orf24, ZNF468, DESI2, ATAD2, ZMAT4, KIZ, CNIH1, SIAH1, ADAMTS2, ZNF547, HSPA1L, KDM6A, ARG2, CCNT1, TMEM161B, RALYL, ZFAND2A, ARHGAP18, ZNF680, KANSL2, ICE2, GLS, DDIT3, UGCG, ZNF655, CDH18, SNRNP48, DEDD2, RAB2B, NAA15, ARRDC3, DCUN1D2, ISOC1, USP45, MID2, CAST, SPR, SMAD4, ZNF566, ZMPSTE24, MAP3K7, MRPL18, PAQR3, NUDCD2, GLIS1, BCL2, ACVR1C, ZNF420, TNPO1, CPEB4, SLC6A5, SLC20A1, EDRF1, FUBP1, PPIL6, SAXO6, PIK3R3, DDIT4, POPDC1, HIF1A, KIAA1614, CNKSR3, L3MBTL3, ZNF417, LIAS, G0S2, RHOBTB3, ERO1B, CNTN3, CCBE1, SLC38A9, GNAI3, UBC, GNA13, LCA5, TMEM106C, FBXO8, TOPORS, CASP7, KBTBD8, PPP1R15A, CCT5, WDCP, MPHOSPH10, MOSMO
